Paper: PMC3804455
Gene lists read by software from the paper's tables and supplementary files (Rummagene). Names were converted to human gene symbols, whatever the organism studied; row order is not kept.

Column: pone.0078171.nxml--Gene_Symbol
Caption: in their Meq-binding motifs (e.g., TGACTCA or CACACAGC) located in their proximal promoter region (**Table 2**)  Genes directly regulated by Meq that exhibit allele-specific expression (ASE) in response to MDV infection and have SNPs in the Meq-binding motifACTN1AP1M1BRAFCHCHD2CNDP2COG5CYCSFANCAGDI2GPS1MDH1METAP2NDC80OPTNRB1RIPK1RRP1BSEC 24BSLC25A13ST3GAL5TCOF1TLR4TMEM164ENSGALG00000011770
Genes (22): COG5, OPTN, TCOF1, RB1, CNDP2, CYCS, FANCA, TMEM164, AP1M1, ACTN1, MDH1, ST3GAL5, BRAF, RIPK1, CHCHD2, METAP2, RRP1B, SLC25A13, GDI2, NDC80, GPS1, TLR4
